Source: Rummagene, which extracts columns of genes from supplementary tables. Genes are given as human symbols even where the study used another organism, and not in the table's order.

Genes (14): HDAC5, SIRT6, HDAC7, HDAC3, HDAC11, HDAC2, HDAC4, SIRT1, HDAC8, HDAC10, HDAC9, SIRT3, HDAC6, HDAC1
Column: fphar-13-863677.nxml--Subtypes
Caption: The diverse functions of HDACs in AS have been mentioned above (**Table 1**)  Roles of HDACs in blood vessels and the pathology of ASHDAC1HDAC2HDAC3HDAC8HDAC4HDAC5HDAC7HDAC9HDAC6HDAC10HDAC11SIRT1SIRT3SIRT6

Paper: PMC9068932
